Paper: PMC12204082
Gene lists read by software from the paper's tables and supplementary files (Rummagene). Names were converted to human gene symbols, whatever the organism studied; row order is not kept.

Column: thnov15p7154s1.pdf-0-Marker
Genes (13): CD44, CD86, IL4, MRC1, CD4, IL10, CD80, IL6, PTPRC, SELL, CXCR2, FOXP3, CD8A
